Gene lists read by software from the paper's tables and supplementary files (Rummagene). Names were converted to human gene symbols, whatever the organism studied; row order is not kept.

Genes (96): CALR, EWSR1, WDR82, MBNL1, UBQLN2, H2BC21, QKI, CFL1, PPP1CB, RAC1, DDB1, MATR3, IGF1R, SEC13, SNRPF, CYCS, SMAD4, MMP9, HNRNPDL, KPNA2, MTREX, IQGAP1, EIF2S1, YWHAG, PRPF8, G3BP1, XIAP, MAPT, GRIA2, FOS, EIF3A, FLNA, MYC, HUWE1, TRRAP, NRXN1, DHX15, P4HB, FMR1, CCND1, NEDD4, YAP1, TRIP12, PUM2, XRCC5, STAT1, PTPN11, RBFOX1, TCP1, ATRX, H2AZ2, SP1, DDX5, HNRNPH1, CHD4, SOD1, ARF1, SMARCB1, UBE3A, NUCLEOLIN, PTEN, HNRNPC, PTGES3, CAV1, TLR4, USP9X, PUM1, PPP2R1A, CD44, CUL1, AKT3, HSPA5, PKM, MYH9, MMP2, CRK, RANBP2, MAPK1, GSK3B, DICER1, CCNB1, SRSF1, ANXA5, DDX17, UBE4B, TGFBR2, HIF1A, HNRNPD, FN1, HSP90AA1, KDM6A, MDM2, NTRK2, CANX, VCL, RAN
Column: BRI2023-5512894.nxml--Gene_symbols
Caption: were then identified as hub genes linked to the pathogenesis of OTSCC and BSCC. (**Table 2**)  A total of 96 nodes demonstrated high centrality values in the PPI network associated with OTSCC and BSCC and considered hub genesMYCHSP90AA1HSPA5PTENFN1MDM2MAPTMAPK1SMAD4RAC1GSK3BCCNB1CUL1CCND1ARF1FOSHIF1AHIST2H2BEHNRNPCCANXNCLCAV1PPP1CBG3BP1GRIA2HUWE1FMR1DICER1PUM2STAT1IGF1RNRXN1NTRK2SRSF1RANBP2UBE3ADDX5SEC13UBE4BPTPN11P4HBIQGAP1TRIP12HNRNPH1YWHAGCYCSHNRNPDYAP1DHX15VCLQKIDDB1CRKRANXRCC5SNRPFEIF2S1CD44TLR4CHD4CFL1KDM6AH2AFVCALRPPP2R1AUSP9XXIAPDDX17MATR3SP1SOD1HNRNPDLPTGES3PRPF8SKIV2L2PUM1TRRAPEWSR1NEDD4FLNAUBQLN2PKMWDR82RBFOX1MYH9KPNA2AKT3ATRXTGFBR2MMP2MBNL1TCP1EIF3AANXA5MMP9SMARCB1

Paper: PMC10151719
